Source: Rummagene, which extracts columns of genes from supplementary tables. Genes are given as human symbols even where the study used another organism, and not in the table's order.

Genes (10): FBXO5, ACP7, VASN, VWA1, DGAT2, F9, DTX3L, GLUL, NGFR, TIMP1
Column: or-50-06-08651.nxml--Unnamed_1
Caption: The top 5 upregulated and downregulated DEPs obtained from proteomic analysis were presented in **Table I**  Top 10 differentially expressed proteins (LCA vs. Control)GeneTIMP1DGAT2NGFRACP7F9VWA1GLULVASNDTX3LFBXO5

Paper: PMC10620845
